Paper: PMC4676710
Gene lists read by software from the paper's tables and supplementary files (Rummagene). Names were converted to human gene symbols, whatever the organism studied; row order is not kept.

Column: v1.xml-Table_2-Gene
Genes (49): ACTA1, ACTA2, ACTB, ACTC1, ACTG1, ACTG2, AHNAK, BAD, CALU, CLTA, CLTB, DCD, DNAH11, EIF4B, H1-2, H1-3, H1-4, H1-6, HNRNPK, HSPA5, KGD4, KRT1, KRT10, KRT14, KRT16, KRT2, KRT5, KRT6A, KRT9, LASP1, NUCB1, P4HB, PDIA3, PRKCSH, RCN1, RPLP2, RPS21, RPS27A, SF3B1, SLIRP, SRSF1, SRSF2, SRSF3, SRSF7, SRSF9, UBA52, UBB, UBC, ZYX

Column: v1.xml-Table_4-Protein
Genes (10): KRT10, KRT14, KRT2, KRT25, KRT5, KRT6B, KRT6C, KRT76, KRT79, LATS1
